Gene lists read by software from the paper's tables and supplementary files (Rummagene). Names were converted to human gene symbols, whatever the organism studied; row order is not kept.

Genes (11): TRIM16 SQSTM1 EEF1A1 GCLM HMOX1 NQO1 PTGS2 SLC3A2 HSPA1A PMCH SLC7A11
Column: jcbn-43-131.nxml--Gene_name
Caption: DNA microarray analysis after exposure of HUVEC to laminar shear stress (mean shear stress <0.**2**)  Up-regulated genes by laminarr shear stressaverage differenceHMOX1SQSTM1HSPA1ASLC7A11TRIM16PMCHSLC3A2TR1GCLMEEF1A1NQO1PTGS2

Paper: PMC2581764
